Paper: PMC7495669
Source: Rummagene, which extracts columns of genes from supplementary tables. Genes are given as human symbols even where the study used another organism, and not in the table's order.

Column: 12864_2020_7037_MOESM11_ESM.xlsx-S11_STRING-S11_STRING_Gene_List
Caption: Retrieval of Interacting Genes/Proteins, http://string.embl.de/ to identify genes with high protein-protein interactions (Supplementary Table **11**)  Additional file 11: Table S11. STRING Gene List
Genes (83): PARL, CAMK2B, KCNS3, WDR12, PLEKHB1, OPA1, MYLK, RAPGEF3, GLUL, PSMD14, TRIM36, RPL30, TOMM20, SLC27A2, RFK, STXBP1, TLE3, RPL23A, SKP1, PINK1, UBE2V2, ANXA2, COX7A2L, PAX6, QDPR, TUBB2A, SELPLG, NUDT11, MAOB, DYNLL1, RPS25, SGK1, SLC18A2, SIRT2, DDC, TCF7L2, ACTB, GCH1, FOS, ERMN, S100B, NRGN, TTR, SCG2, KIF13A, FABP7, HEBP2, COX6B1, SCD, PSMC6, RPL26, SH3GL2, PVALB, POMP, PSD2, SYNGR3, CSTB, GSN, NDUFA6, F3, OPALIN, SAP18, VCAN, MYLIP, STMN4, CD9, PRDX6, GJA1, MBD3, RPL21, P2RX7, CKB, EPAS1, FJX1, PYGL, SUB1, ISG15, VIP, CST3, HTR2A, GPR37, PNPO, IARS1
